Paper: PMC5341479
Source: Rummagene, which extracts columns of genes from supplementary tables. Genes are given as human symbols even where the study used another organism, and not in the table's order.

Column: 12263_2017_557_MOESM1_ESM.docx-1-Gene
Genes (13): ELOVL4 CD4 LPL CXCL12 RPE65 FADS2 SNCA LTBR CCR1 BCO2 ACTG1 CD74 FADS1

Column: 12263_2017_Article_557.nxml--Unnamed_0
Caption: polymorphisms (SNPs) have previously been identified between rhesus monkeys of Indian and Chinese origin [**2**]  Relative expression of genes (fold change, Chinese vs. Indian) with known variants between rhesus monkeys of different origin in the prefrontal cortex (PFC), cerebellum (CER), and striatum (STR) (n = 3 per group)CCL5CXCL12XCL1CCR4CCR1IL2RACD74CD4CD44TLR5LTBRFASMAOABCHENOS1NPYPYYSLC5A7SLC6A4SNCAINHBBSIRT1HTATSF1STARADRBK2ITGA4SASH1
Genes (18): FAS SLC5A7 PYY CCL5 STAR ITGA4 HTATSF1 BCHE SASH1 SIRT1 INHBB TLR5 XCL1 IL2RA CCR4 SLC6A4 CD44 MAOA
